Source: Rummagene, which extracts columns of genes from supplementary tables. Genes are given as human symbols even where the study used another organism, and not in the table's order.

Genes (5): IGF1, IGF2, IGFBP3, IGFBP6, INSR
Column: v1.xml-Table_2-Gene

Paper: PMC7255694
